Paper: PMC5377593
Source: Rummagene, which extracts columns of genes from supplementary tables. Genes are given as human symbols even where the study used another organism, and not in the table's order.

Column: v1.xml-Table_2-Top_ten_hits
Genes (9): PRKAR1A, BRCA2, EXO1, PRKACG, TEX14, ATM, H2AX, CHEK2, CCND1
